Paper: PMC10267145
Source: Rummagene, which extracts columns of genes from supplementary tables. Genes are given as human symbols even where the study used another organism, and not in the table's order.

Column: 41598_2023_Article_33915.pdf-2-Gene; 41598_2023_Article_33915.nxml--Gene
Caption: the reported protein in the PPI network (Fig. 6A–S). The protein structure of VCAN (CSPG**2**)  Molecular docking analysis of CD44 with the reported proteinLYAM2ROCK2SL9A1HYAL2IBP3ABCB5SGPP1MRP5CD9TIAM2PDPN4F2ITA4DMP1DPP8ITB7MMP7MDM4LRP1
Genes (19): ABCB5, ABCC5, CD9, DMP1, DPP8, HYAL2, IGFBP3, ITGA4, ITGB7, LRP1, MDM4, MMP7, PDPN, ROCK2, SELE, SLC3A2, SLC9A1, SPP1, TIAM2

Column: 41598_2023_Article_33915.pdf-2-Protein; 41598_2023_Article_33915.nxml--Protein
Genes (14): ABCB5, ABCC5, CD9, DMP1, DPP8, HYAL2, IGFBP3, LRP1, MDM4, MMP7, PDPN, ROCK2, SGPP1, TIAM2
